Paper: PMC4635852 (part 2 of 2)
Gene lists read by software from the paper's tables and supplementary files (Rummagene). Names were converted to human gene symbols, whatever the organism studied; row order is not kept.

Column: Data_Sheet_1.XLSX-Supplementary_Table_4-TCMR01
Caption: Click here for additional data file
Genes (942): ABCC1, ABCC3, ABHD14A, ABHD6, ACAA1, ACAD11, ACAT1, ACKR1, ACOT13, ACOT4, ACOT6, ACOX2, ACSBG2, ACSF2, ACSL5, ACTG1, ACTN1, ACTR2, ACTR3, ACY3, ADAM10, ADAM12, ADAMTS1, ADAR, ADGRG1, ADGRV1, ADI1, ADRB1, AEBP1, AFM, AFTPH, AGFG1, AGPAT3, AGRN, AGXT, AHCY, AHNAK, AHR, AIDA, AK2, AK4, AKAP19, AKR7A2, AKR7A3, ALAD, ALDH1L1, ALDH2, ALDH3A2, ALDH5A1, ALDH7A1, ALDH9A1, ALOX5, ALPK3, AMOTL1, AMT, ANKS1B, ANKS4B, ANXA1, ANXA2, ANXA3, ANXA9, AP1S3, AP2B1, APAF1, APOH, APOL1, APOL4, APOL6, APOM, APP, AQP7, ARHGDIB, ARL4C, ARL6IP5, ARPC1B, ARPC5, ARRDC4, ARSF, ASAP1, ASB15, ASB9, ASCC3, ASNS, ASPA, ASPDH, ATG16L2, ATL3, ATP10D, ATP12A, ATP1B2, ATP6V0D2, ATP6V1B1, ATP6V1G2, ATP6V1G3, ATXN7L1, AXIN2, AXL, BAIAP2L2, BASP1, BAX, BBOF1, BCL3, BCL6, BGN, BICD1, BMP1, BMP2, BNIP3, BPHL, BPNT2, BST2, BTBD7, BTD, C11orf71, C12orf75, C1QA, C1QTNF3, C1R, C1RL, C1S, C1orf216, C1orf53, C2CD4A, C3, CA10, CA12, CA2, CALCRL, CALU, CAMK2G, CAPN6, CAPZB, CARD6, CASP1, CASP3, CASP4, CASP6, CAST, CAT, CAV1, CAV2, CAVIN1, CAVIN3, CBFB, CCDC9B, CCL2, CCN1, CD151, CD163, CD24, CD47, CD55, CD59, CD83, CD93, CDC42SE2, CDC7, CDCP1, CDH11, CDH3, CDH6, CDHR2, CDHR5, CDK2AP2, CDKN1A, CEBPB, CEBPD, CEMIP2, CES3, CFAP263, CFAP68, CFAP96, CFB, CFH, CHIC2, CHPT1, CHST9, CHSY1, CIDEB, CIMAP1B, CIRBP, CKAP4, CKLF, CLCNKB, CLDN1, CLDN4, CLIC1, CLIC6, CLRN3, CLU, CMBL, CMTM3, CMTM6, CNDP1, CNNM2, CNPY3, COL15A1, COL1A1, COL1A2, COL3A1, COL4A1, COL4A2, COL5A1, COL5A2, COL6A3, COLEC11, CORO1C, CPD, CPVL, CRABP1, CREB5, CRIP2, CRISPLD1, CRISPLD2, CRYL1, CSGALNACT1, CTHRC1, CTSD, CTSV, CTTNBP2NL, CTXN3, CUL5, CWH43, CXCL1, CXCL16, CXCL2, CXCL6, CYB5A, CYBRD1, CYP11B2, CYP3A4, CYP46A1, CYP4F12, DACT1, DAGLB, DAO, DBN1, DCBLD1, DCBLD2, DCDC2, DDB2, DDR1, DDX3X, DENND2B, DEPP1, DHDH, DHRS3, DIO1, DIP2C, DKC1, DKK3, DLGAP2, DNAJA4, DNAJC10, DNMT3L, DPF3, DPY19L1, DRC11, DSC2, DSE, DTX3L, DUSP22, DUSP6, DYRK2, EAF2, ECH1, ECHDC3, ECI2, ECSCR, EDN1, EFEMP1, EFHC1, EFHC2, EIF4A1, EIF4A2, ELF1, ELF3, ELF4, EMILIN2, EMP1, ENC1, ENPEP, ENTPD1, EPB41L2, EPHA2, EPM2A, ERFE, ERGIC1, ESPN, ESYT1, ETFB, ETNPPL, ETS2, ETV6, EVA1C, EYA2, F11, F2R, FABP1, FAM110B, FAM151A, FAM20A, FAP, FBLIM1, FBN1, FBP1, FCGR2A, FCRLB, FGFR1, FGG, FHL2, FKBP14, FLNA, FLOT2, FMO1, FN1, FNDC1, FNDC3B, FOSL2, FSCN1, FSTL1, FTL, FUT3, FUT4, FUT8, GABRE, GAL3ST1, GALM, GALNT1, GALNT16, GARRE1, GBA3, GBP2, GEM, GGACT, GGT6, GIMAP4, GJA1, GK, GLI3, GLIPR1, GLIPR2, GLIS3, GLOD5, GLTPD2, GLYCTK, GNG11, GNL3, GOLT1B, GPC4, GPD1, GPHRA, GPT2, GPX1, GPX3, GPX8, GREB1, GRHPR, GRPEL1, GSTA1, GSTA3, GXYLT2, GYG1, GYPA, H3-3A, HAAO, HADH, HAGH, HAO2, HAVCR1, HGSNAT, HIF1A, HIKESHI, HINT2, HKDC1, HLA-G, HMGCL, HNF4A, HNRNPM, HOPX, HOXB8, HRG, HRH1, HS3ST1, HSD11B2, HSD17B14, HSPA6, HSPB8, HSPG2, HTR2B, IDH1, IDNK, IER3, IFI16, IFITM1, IFITM2, IFITM3, IFNGR1, IGDCC4, IL13RA1, IL15, IL1R1, IMPA2, INHBA, INPP5J, INSR, ITGA3, ITGA9, ITGB1, ITGB3, ITGB6, ITGB8, ITGBL1, ITPR3, ITPRIPL2, IVD, JAZF1, JPT1, JUN, KBTBD2, KCNE3, KCNH6, KCNIP4, KCNK10, KCNT2, KCTD12, KDELR3, KDM2A, KDM5B, KHK, KITLG, KLC1, KLF10, KLF15, KLF3, KLF6, KLF7, KLF9, KLHL29, KLK1, KNG1, KPNA2, KPNB1, KRT18, KRT19, KRT7, KRT8, KSR1, KYNU, LAMA2, LAMA3, LAMA4, LAMB1, LAMC1, LAMC2, LAPTM4B, LAYN, LCN2, LDHD, LDLRAD3, LDLRAD4, LEPR, LEPROT, LEPROTL1, LGALS1, LGALS3BP, LIF, LIMA1, LIME1, LIMK2, LIN52, LIX1, LMCD1, LMO4, LOXL1, LOXL2, LPCAT1, LPGAT1, LRP2, LRRC43, LRRN4, LTF, LUM, LURAP1L, LXN, LYPD1, MACF1, MAEL, MAFF, MAP1B, MAP4, MAP4K4, MAPT, MARCKS, MARCKSL1, MAST4, MBP, MCAM, MCL1, MDK, MED28, MEGF11, MESD, MET, MEX3D, MFAP2, MFAP3, MFSD6, MGP, MICAL2, MICALL2, MIDN, MIOX, MLXIPL, MMD, MME, MMP7, MORN4, MOXD1, MPZL1, MPZL2, MS4A6A, MS4A7, MSR1, MSRA, MT1F, MT1G, MT1H, MT1HL1, MTCL1, MTFR1, MTHFD1L, MTHFS, MYADM, MYC, MYCN, MYOF, NAGK, NAGS, NAMPT, NBL1, NDRG1, NECAB2, NEDD4L, NETO2, NFE2L3, NFKBIZ, NHERF4, NHSL1, NICOL1, NID1, NID2, NIPSNAP1, NMI, NMT2, NNMT, NOTCH2, NPC1, NPDC1, NQO2, NR1I3, NRP1, NSD2, NSMAF, NTM, NUAK1, NUB1, NXPH2, OGFRL1, OSMR, P4HA2, PAH, PAK2, PALLD, PANK1, PANX1, PAPPA, PARP9, PCBP2, PCK1, PCK2, PCLAF, PDK2, PDLIM1, PDLIM4, PDXP, PDZK1IP1, PEA15, PECAM1, PEPD, PFKP, PGAP4, PGM2, PGM2L1, PGPEP1, PGRMC1, PHF11, PHLDA1, PHPT1, PIGR, PIK3AP1, PIPOX, PKLR, PLCB4, PLCH2, PLD1, PLEKHA5, PLEKHA6, PLG, PLIN3, PLK2, PLPP2, PLSCR1, PLXNA1, PM20D1, PMEPA1, PMP22, PNMA2, PNMA6A, PNPLA3, POGLUT2, POLR2C, PON2, PPFIBP1, PPIC, PPP1R14B, PPP1R16A, PPP1R16B, PPP1R3E, PPP3R1, PRDX3, PRICKLE1, PRKCZ, PRKD2, PRLR, PROCR, PRODH2, PROM1, PROSER2, PRSS23, PSAT1, PSD3, PSMB10, PSMB8, PTBP3, PTGER2, PTGFRN, PTGR1, PTMA, PTP4A1, PTPN12, PTPRE, PTPRN2, PTX3, PURB, PXDN, PXMP2, PYGL, QPCT, R3HDM4, RAB11FIP3, RAB13, RAB27A, RAB31, RAB34, RALYL, RAPGEF5, RARRES1, RASAL2, RASD1, RBFOX2, RBM12, RBM17, RCN1, RDH12, RELL1, REN, RFX5, RGS7, RHBG, RHCG, RHOB, RHOJ, RIDA, RND3, RNF144B, RNF145, RNF149, RNF182, RNF213, RNPS1, RPL10, RRAD, RTP4, RTTN, RUNX1, S100A10, S100A11, S100A13, S100A2, S100A6, SACK1D, SAMD4A, SAMHD1, SAP30, SAP30L, SARDH, SASH1, SAT2, SBSPON, SDC3, SELE, SELENBP1, SELP, SEMA4B, SEPTIN8, SERP1, SERPINA3, SERPINA4, SERPINA5, SERPINA6, SERPINE1, SERPINE2, SERPING1, SERPINH1, SET, SETD3, SEZ6L2, SFPQ, SFRP1, SFXN1, SFXN2, SHC1, SHISA5, SHMT1, SHROOM1, SINHCAF, SKAP2, SLC12A3, SLC12A6, SLC13A2, SLC13A3, SLC16A10, SLC16A3, SLC22A13, SLC22A23, SLC22A6, SLC23A3, SLC25A34, SLC25A36, SLC25A37, SLC25A42, SLC26A2, SLC27A3, SLC28A1, SLC2A10, SLC2A12, SLC2A4RG, SLC2A9, SLC31A1, SLC34A2, SLC34A3, SLC35F5, SLC35G2, SLC37A4, SLC43A3, SLC4A4, SLC4A9, SLC51A, SLC5A11, SLC6A13, SLC6A19, SLC6A6, SLC7A9, SLC9D1, SLCO3A1, SLPI, SMARCD3, SMIM24, SNAPC1, SOAT1, SOCS3, SOD2, SORCS1, SORD, SOX15, SOX4, SOX9, SPAG1, SPARC, SPATS2L, SPIDR, SPON2, SPP1, SRPX2, SSBP4, SSR1, ST3GAL1, ST7, STAB1, STAT1, STAT3, STAU1, STC2, STEAP4, STING1, STRA6, STRADB, STS, SUCLG1, SUGCT, SULF1, SULT1C4, SUSD2, SUSD3, SYNC, SYNJ2, SYT11, TAF1A, TAGLN2, TARDBP, TAX1BP3, TBC1D13, TBCB, TCEA3, TCIM, TEAD2, TEAD4, TES, TESC, TFPI, TFPI2, TG, TGFB2, TGFBI, TGFBR2, TGIF1, TGM2, THBS1, THBS2, THEM6, THY1, TICAM2, TIGAR, TIMP1, TKFC, TKT, TLE1, TLR1, TLR2, TLR4, TM4SF1, TM4SF18, TM4SF5, TM6SF1, TMCO1, TMED4, TMEM132E, TMEM174, TMEM52B, TMEM87A, TMEM87B, TMSB10, TMSB4X, TMT1A, TMTC2, TMX1, TNC, TNFAIP2, TNFRSF10B, TNFRSF12A, TNFRSF1A, TNFSF10, TPBG, TPCN1, TPK1, TPM1, TPM4, TPRG1L, TPST1, TRAM1, TRAM2, TREH, TRIM10, TRIM22, TRIM38, TRIM59, TRIO, TRIOBP, TRNP1, TRPM6, TSPAN4, TSPO, TTC36, TTC39A, TTL, TUBA1A, TUBA1B, TUBB, TUBB6, TUSC3, TYMP, TYRO3, UBE2A, UBE2E1, UBE2Q2, UBTD2, UGCG, UHRF1, UNC5CL, UNC93B1, UPB1, UPP1, USP2, VASH1, VCAM1, VCAN, VDR, VEGFA, VIM, VMP1, VSIG4, VWF, WASF2, WDR72, WDR82, WFDC2, WNK4, XPNPEP2, YAP1, YBX3, YWHAH, YWHAZ, ZCCHC24, ZDHHC7, ZFP36L1, ZGPAT, ZMAT3, ZMYM4, ZNF532, ZYG11A, ZYX

Column: Data_Sheet_1.XLSX-Supplementary_Table_4-TCMR02
Caption: Click here for additional data file
Genes (956): ABCC1, ABCC3, ABHD14A, ABHD6, ABRACL, ACAA1, ACAD11, ACAT1, ACKR1, ACOT13, ACOT4, ACOT6, ACOX2, ACSBG2, ACSL5, ACTG1, ACTN1, ACTR2, ACTR3, ACY3, ADAM10, ADAM12, ADAMTS1, ADGRG1, ADGRV1, ADI1, ADRB1, AEBP1, AFM, AFTPH, AGFG1, AGPAT3, AGRN, AGXT, AHCY, AHNAK, AHR, AIDA, AKAP19, ALAD, ALDH2, ALDH3A2, ALDH5A1, ALDH9A1, ALOX5, ALPK3, AMOTL1, AMT, ANKIB1, ANKS1B, ANKS4B, ANXA1, ANXA2, ANXA3, ANXA4, ANXA9, AP1S3, AP2B1, APAF1, APOH, APOL1, APOL4, APOL6, APOM, APP, AQP7, ARL4C, ARL6IP5, ARPC1B, ARPC3, ARPC5, ARRDC4, ARSF, ASAP1, ASB15, ASB9, ASCC3, ASNS, ASPA, ASPDH, ATG16L2, ATL2, ATL3, ATP10D, ATP12A, ATP1B2, ATP6V0D2, ATP6V1B1, ATP6V1G2, ATP6V1G3, ATXN7L1, AXIN2, AXL, BAIAP2L2, BAX, BBOF1, BCL3, BCL6, BGN, BICD1, BMP1, BMP2, BPHL, BPNT2, BTBD7, BTD, BTN3A1, BUD31, C11orf71, C12orf75, C1QA, C1QB, C1QC, C1QTNF3, C1R, C1RL, C1S, C1orf216, C1orf53, C2CD4A, C3, C3AR1, CA10, CA12, CA2, CALCRL, CALU, CAMK2G, CAPN6, CAPZB, CARD6, CARS1, CASP1, CASP3, CASP4, CASP6, CAST, CAT, CAV1, CAV2, CAVIN1, CAVIN3, CBFB, CCDC9B, CCL2, CCL5, CCN1, CCND3, CD151, CD163, CD24, CD47, CD55, CD59, CD63, CD83, CD93, CDC42SE2, CDC7, CDCP1, CDH11, CDH3, CDH6, CDHR2, CDHR5, CDK2AP2, CDKN1A, CEBPB, CEBPD, CEMIP2, CES3, CFAP263, CFAP68, CFAP96, CFB, CFH, CHIC2, CHPT1, CHST9, CHSY1, CHTOP, CIDEB, CIMAP1B, CKAP4, CKLF, CLCNKB, CLDN1, CLDN4, CLIC1, CLIC5, CLIC6, CLPTM1, CLU, CMBL, CMTM3, CMTM6, CNDP1, CNNM2, CNPY3, COL15A1, COL18A1, COL1A1, COL1A2, COL3A1, COL4A1, COL4A2, COL5A1, COL5A2, COL6A3, COLEC11, COMMD6, CORO1C, CPD, CPVL, CRABP1, CREB5, CRIP2, CRISPLD1, CRISPLD2, CRYL1, CSGALNACT1, CTHRC1, CTSC, CTSD, CTSV, CTTNBP2NL, CTXN3, CUL5, CWH43, CXCL1, CXCL16, CXCL2, CXCL6, CYB5A, CYBRD1, CYP11B2, CYP3A4, CYP46A1, CYP4F12, CYRIB, DACT1, DAGLB, DAO, DBN1, DCBLD1, DCBLD2, DCDC2, DDB2, DDX3X, DEGS1, DENND2B, DEPP1, DERL1, DHDH, DHRS3, DIMT1, DIP2C, DKK3, DLGAP2, DNAJA4, DNAJB9, DNAJC10, DNMT3L, DPF3, DPY19L1, DRC11, DSC2, DSE, DTX3L, DUSP6, DUT, DYRK2, EAF2, ECHDC3, ECI2, ECSCR, EDF1, EDN1, EFEMP1, EFHC1, EFHC2, EIF4A1, EIF4A2, EIF4E2, ELF1, ELF3, ELF4, EMCN, EMILIN2, EMP1, ENC1, ENTPD1, EPB41L2, EPHA2, EPM2A, ERFE, ERGIC1, ESPN, ETFB, ETNPPL, ETS2, ETV6, EVA1C, EYA2, F11, F2R, FABP1, FAM110B, FAM151A, FAM20A, FAM32A, FAP, FBLIM1, FBN1, FBP1, FCER1G, FCGR2A, FCRLB, FGD2, FGF1, FGFR1, FGG, FGL2, FHL2, FKBP11, FKBP14, FLNA, FLOT2, FN1, FNDC1, FNDC3B, FOSL2, FSCN1, FSTL1, FUT3, FUT4, FUT8, GABBR1, GABRE, GAL3ST1, GALM, GALNT1, GALNT16, GARRE1, GBP1, GBP2, GEM, GGACT, GGT6, GJA1, GK, GLI3, GLIPR1, GLIPR2, GLIS3, GLOD5, GLTPD2, GLYCTK, GNG11, GNL3, GOLT1B, GPC4, GPHRA, GPT2, GPX1, GPX8, GREB1, GRHPR, GSTA1, GSTA3, GXYLT2, GYPA, HAAO, HAGH, HAO2, HAPSTR1, HARS2, HAVCR1, HIF1A, HIKESHI, HINT2, HKDC1, HLA-G, HNF4A, HOPX, HOXB8, HRG, HRH1, HS3ST1, HSBP1, HSD11B2, HSD17B14, HSPA6, HSPB8, HSPG2, HTATIP2, HTR2B, IDH1, IDNK, IER3, IFI16, IFI30, IFITM1, IFITM2, IFITM3, IFNGR1, IGDCC4, IL13RA1, IL15, IL1R1, INHBA, INPP5J, INSR, IRF9, ISG15, ITGA3, ITGA9, ITGB1, ITGB2, ITGB3, ITGB6, ITGB8, ITGBL1, ITM2C, ITPR3, ITPRIPL2, IVD, JAZF1, JPT1, JUN, KBTBD2, KCNE3, KCNH6, KCNIP4, KCNK10, KCNT2, KCTD12, KDELR3, KDM5B, KHK, KITLG, KLC1, KLF10, KLF15, KLF3, KLF6, KLF7, KLF9, KLHL29, KLK1, KNG1, KPNA2, KRT10, KRT18, KRT19, KRT7, KRT8, KSR1, KYNU, LAMA2, LAMA3, LAMA4, LAMB1, LAMC1, LAMC2, LAPTM4B, LAYN, LCN2, LDHD, LDLRAD3, LDLRAD4, LEPR, LEPROT, LGALS1, LIF, LIMA1, LIME1, LIMK2, LIN52, LIX1, LMCD1, LMO4, LOXL1, LOXL2, LPCAT1, LPGAT1, LRRC43, LRRN4, LSM1, LSM7, LTF, LUM, LURAP1L, LXN, LYPD1, MACF1, MAEL, MAFB, MAFF, MAP1B, MAP4K4, MAPT, MARCKS, MARCKSL1, MAST4, MCAM, MCL1, MDK, MEGF11, MET, METTL9, MEX3D, MFAP2, MFAP3, MFSD6, MGAT4B, MGLL, MGP, MICAL2, MICALL2, MIDN, MIOX, MLXIPL, MMD, MME, MMP7, MOAP1, MORN4, MOXD1, MPZL1, MPZL2, MRAS, MRC1, MS4A4A, MS4A6A, MS4A7, MSR1, MSRA, MTARC2, MTCL1, MTHFD1L, MTHFS, MX1, MXRA7, MYADM, MYC, MYCN, MYL6B, MYOF, NAGS, NAMPT, NBL1, NCOA7, NDRG1, NEBL, NECAB2, NEDD4L, NETO2, NFE2L3, NFKBIZ, NHERF4, NHSL1, NICOL1, NID1, NID2, NIPSNAP1, NMI, NMT2, NNMT, NPC1, NPDC1, NR1I3, NRP1, NSD2, NSMAF, NTM, NUAK1, NXPH2, OGFRL1, OSMR, P4HA2, PAK2, PALLD, PANK1, PANX1, PAPPA, PARP9, PBX1, PCBP2, PCK2, PCLAF, PDGFRA, PDK2, PDLIM1, PDLIM4, PDXP, PEA15, PECAM1, PEPD, PFKP, PGAP4, PGM2, PGM2L1, PGPEP1, PHLDA1, PHPT1, PICALM, PIGR, PIK3AP1, PKLR, PLAAT4, PLCB4, PLCH2, PLD1, PLEKHA5, PLEKHA6, PLG, PLIN3, PLK2, PLPP2, PLPP3, PLSCR1, PLXNA1, PM20D1, PMEPA1, PMP22, PNMA2, PNMA6A, PNPLA3, POGLUT2, PON2, POP5, PPFIBP1, PPIC, PPP1R14B, PPP1R16B, PPP1R3E, PPP3R1, PRICKLE1, PRKCZ, PRKD2, PRLR, PROCR, PRODH2, PROM1, PROSER2, PRSS23, PSD3, PSMA6, PSMB10, PSMB8, PSMB9, PSMD2, PSME2, PTBP3, PTGER2, PTGFRN, PTGR1, PTMA, PTP4A1, PTPN12, PTPRE, PTPRN2, PTX3, PURB, PXDN, PXMP2, PYGL, QPCT, R3HDM4, RAB11FIP3, RAB27A, RAB2A, RAB31, RAB34, RAC2, RALYL, RAN, RAPGEF5, RARRES1, RASAL2, RASD1, RBFOX2, RBM12, RCN1, RDH10, RDH12, RELL1, REN, RGS7, RHBG, RHCG, RHOB, RHOJ, RND3, RNF144B, RNF149, RNF182, RNF213, RPL10, RPL12, RPL13, RPL35A, RPS3, RPS8, RRAD, RTP4, RTTN, RUNX1, S100A10, S100A11, S100A13, S100A2, S100A4, S100A6, SACK1D, SAMD4A, SAMHD1, SAP18, SAP30, SAP30L, SARDH, SARNP, SASH1, SAT2, SBSPON, SDC3, SEC11A, SEC11C, SELE, SELENBP1, SELP, SEMA4B, SEPTIN8, SERPINA3, SERPINA4, SERPINA5, SERPINA6, SERPINE1, SERPINE2, SERPING1, SERPINH1, SETD3, SEZ6L2, SFRP1, SFXN1, SFXN2, SH3BGRL3, SHC1, SHMT1, SHROOM1, SINHCAF, SKAP2, SLC12A3, SLC12A6, SLC13A2, SLC16A10, SLC16A3, SLC22A13, SLC22A23, SLC22A6, SLC23A3, SLC25A34, SLC25A37, SLC25A42, SLC26A2, SLC27A3, SLC28A1, SLC2A10, SLC2A12, SLC2A4RG, SLC2A9, SLC31A1, SLC34A2, SLC34A3, SLC35F5, SLC35G2, SLC43A3, SLC4A9, SLC51A, SLC5A11, SLC6A19, SLC6A6, SLC9D1, SLCO3A1, SLPI, SMARCA4, SMARCD3, SNAPC1, SNAPC5, SOAT1, SOCS2, SOCS3, SOD2, SORCS1, SOX15, SOX4, SOX9, SPAG1, SPARC, SPATS2L, SPIDR, SPOCK1, SPON2, SPP1, SRPX2, SSBP4, SSR1, ST3GAL1, ST7, STAB1, STARD3NL, STAT1, STAT2, STAU1, STC2, STEAP4, STING1, STRA6, STS, SUCLG1, SUGCT, SULF1, SULT1C4, SUSD2, SUSD3, SYNC, SYNJ2, SYT11, TAF1A, TAGLN2, TALDO1, TAX1BP3, TBC1D13, TCEA3, TCIM, TEAD2, TEAD4, TES, TESC, TFPI, TFPI2, TG, TGFB2, TGFBI, TGFBR2, TGIF1, TGM2, TGOLN2, THBS1, THBS2, THEM6, THY1, TICAM2, TIGAR, TIMP1, TKFC, TKT, TLE1, TLR1, TLR2, TLR4, TM4SF1, TM4SF18, TM4SF5, TM6SF1, TMED4, TMEM132E, TMEM140, TMEM174, TMEM243, TMEM52B, TMEM87B, TMSB10, TMT1A, TMTC2, TMX1, TNC, TNFAIP2, TNFRSF10B, TNFRSF12A, TNFRSF1A, TNFSF10, TPBG, TPCN1, TPD52L1, TPK1, TPM1, TPM4, TPRG1L, TPST1, TRAM1, TRAM2, TREH, TRIM10, TRIM22, TRIM38, TRIM59, TRIO, TRIOBP, TRNP1, TRPM6, TSPAN4, TSPO, TTC36, TTC39A, TTL, TUBA1A, TUBA1B, TUBB, TUBB6, TUSC3, TXNL1, TYMP, TYRO3, TYROBP, UBE2D4, UBE2L6, UBE2Q2, UBTD2, UGCG, UHRF1, UNC119B, UNC5CL, UNC93B1, UPB1, UPP1, USP2, VASH1, VCAM1, VCAN, VDR, VEGFA, VIM, VMP1, VPS45, VSIG4, VWF, WARS1, WDR72, WFDC2, WNK4, XPNPEP2, YAP1, YBX3, YWHAH, YWHAZ, ZCCHC24, ZFP36L1, ZGPAT, ZMAT3, ZMYM4, ZNF532, ZYG11A, ZYG11B, ZYX
